Paper: PMC9307320 (part 1 of 25)
Source: Rummagene, which extracts columns of genes from supplementary tables. Genes are given as human symbols even where the study used another organism, and not in the table's order.

Column: si_table_6_ddac043.xlsx-artery-gene
Caption: (n = 10) and neovascular AMD (n = 2) donors across all cell populations (**Supplementary Material, Table S6**)  Click here for additional data file
Genes (1676): A2M, AAK1, ABCB1, ABCG2, ABHD17A, ABHD5, ABL2, ABLIM1, ACKR3, ACTB, ACTG1, ACTN4, ACTR2, ACTR3, ACVRL1, ADAM10, ADAM15, ADAMTS1, ADAMTS4, ADAMTS9, ADAR, ADCY4, ADD1, ADGRF5, ADGRG1, ADGRL4, ADIPOR2, ADIRF, ADM, AFDN, AFF1, AFF4, AHCYL1, AHNAK, AIDA, AIF1L, AKAP12, AKAP13, AKAP9, AKT3, ALCAM, ALDH2, ALPL, AMD1, ANAPC16, ANKRD11, ANKRD12, ANKRD17, ANKRD29, ANKRD37, ANO6, ANP32B, ANXA1, ANXA2, ANXA3, ANXA5, ANXA7, AP2B1, AP2M1, APBB2, APLP2, APOL3, APOLD1, APP, APPL1, AQP1, ARF1, ARF4, ARF6, ARFGAP3, ARGLU1, ARHGAP18, ARHGAP26, ARHGAP29, ARHGAP4, ARHGAP5, ARHGDIA, ARHGDIB, ARHGEF12, ARID1B, ARID4B, ARID5A, ARID5B, ARIH1, ARL15, ARL2, ARL4A, ARL5B, ARL6IP1, ARL6IP5, ARLN, ARMCX3, ARPC1B, ARPC2, ARPC3, ARPC5, ARPP19, ASAP1, ASAP2, ASH1L, ASXL1, ATF3, ATF4, ATN1, ATOX1, ATP13A3, ATP1A1, ATP1B3, ATP2A2, ATP2A3, ATP5F1A, ATP5F1B, ATP5F1C, ATP5F1D, ATP5F1E, ATP5IF1, ATP5MC2, ATP5MC3, ATP5ME, ATP5MG, ATP5MJ, ATP5MK, ATP5PD, ATP5PF, ATP5PO, ATP6AP2, ATP6V0E1, ATP6V1G1, ATRAID, ATRX, AZIN1, B2M, B4GALT1, BAG3, BAZ2B, BBLN, BBX, BCAM, BCAP29, BCAP31, BCL2L1, BCL3, BCLAF1, BDP1, BEX3, BEX5, BGN, BHLHE40, BIRC3, BLTP1, BMP6, BMPR2, BMX, BNIP2, BNIP3L, BOD1L1, BPTF, BRAF, BRD2, BRD4, BRI3, BRK1, BSG, BST2, BTF3, BTG1, BTG2, BTNL9, BZW1, C11orf58, C11orf96, C12orf57, C19orf53, C2CD4B, C5orf24, C6orf62, CALCOCO2, CALCRL, CALD1, CALM1, CALM2, CALR, CALU, CAMLG, CAMSAP2, CAMTA1, CANX, CAP1, CAPN2, CAPNS1, CAPZA2, CAPZB, CARD16, CARD8, CASKIN2, CASP4, CAST, CAV1, CAV2, CAVIN1, CAVIN2, CAVIN3, CBX3, CCAR1, CCDC3, CCDC47, CCDC50, CCDC68, CCDC71L, CCDC85B, CCDC88A, CCL2, CCN1, CCN2, CCND1, CCNI, CCNL1, CCNY, CCSER2, CCT6A, CD151, CD2AP, CD34, CD46, CD55, CD58, CD59, CD63, CD74, CD81, CD83, CD9, CD93, CD99, CDA, CDC37, CDC42, CDC42BPA, CDC42EP3, CDC50A, CDH5, CDK17, CDKN1A, CDKN1B, CDKN1C, CDV3, CEBPB, CEBPD, CEBPZ, CERT1, CFAP36, CFAP97, CFDP1, CFH, CFL1, CFLAR, CHCHD2, CHD1, CHD2, CHD4, CHD9, CHMP2A, CHMP3, CHMP5, CHSY1, CHURC1, CIRBP, CITED4, CLDN10, CLDN5, CLEC14A, CLEC2B, CLEC3B, CLIC1, CLIC3, CLIC4, CLK1, CLTA, CLTC, CLU, CMIP, CMPK1, CMTM6, CMTM8, CNBP, CNDP2, CNKSR3, CNN3, CNOT2, CNOT6L, CNOT8, COBLL1, COL18A1, COL4A1, COL8A1, COMMD6, COMT, COPS9, COX17, COX4I1, COX5B, COX6A1, COX6B1, COX6C, COX7A1, COX7A2, COX7A2L, COX7B, COX7C, COX8A, COXFA4, CP, CPD, CPEB4, CPNE8, CPT1A, CREBRF, CRIM1, CRIP2, CRK, CRYBG3, CSDE1, CSF3, CSNK1A1, CSNK1E, CSRNP1, CSRP1, CSRP2, CST3, CSTB, CTBP2, CTNNA1, CTNNAL1, CTNNB1, CTNND1, CTSB, CTSC, CTSD, CTSL, CTSZ, CTTN, CTTNBP2NL, CWF19L2, CX3CL1, CXCL1, CXCL12, CXCL2, CXCL3, CXCL8, CYB5A, CYB5R3, CYBA, CYCS, CYLD, CYP1B1, CYP26B1, CYSTM1, CYYR1, DAB2, DAD1, DAP, DAZAP2, DDAH2, DDIT3, DDIT4, DDX17, DDX18, DDX21, DDX24, DDX3X, DDX46, DDX5, DDX6, DEK, DEPP1, DHRS7, DHX36, DICER1, DIS3, DKK2, DLC1, DLL4, DNAJA1, DNAJB1, DNAJB14, DNAJB4, DNAJB6, DNAJB9, DNAJC1, DNAJC15, DNAJC3, DNAJC8, DNASE1L3, DNTTIP2, DOCK9, DPYSL2, DRAP1, DST, DSTN, DUSP1, DUSP5, DUSP6, DUT, DYNC1H1, DYNC1I2, DYNC1LI2, DYNLL1, DYNLRB1, ECE1, ECH1, ECSCR, EDF1, EDN1, EDNRB, EEA1, EEF1A1, EEF1B2, EEF1D, EEF2, EFCAB14, EFEMP1, EFNA1, EFNB2, EGFL7, EGR1, EHD4, EID1, EIF1, EIF1AX, EIF1B, EIF2AK2, EIF2S2, EIF3A, EIF3D, EIF3E, EIF3F, EIF3G, EIF3H, EIF3I, EIF3J, EIF3K, EIF3L, EIF4A2, EIF4A3, EIF4B, EIF4G2, EIF4H, EIF5, EIF5A, EIF5B, ELF1, ELF2, ELK3, ELN, ELOB, ELOC, ELOVL7, EMCN, EMP1, EMP2, EMP3, ENG, ENO1, ENTPD1, ENY2, EPAS1, EPB41L2, EPB41L4A, EPC1, EPHX1, ERBIN, ERF, ERG, ERH, ESAM, ETS1, ETS2, EVA1C, EWSR1, EXOC6, F8, FAM107A, FAM120A, FAM133B, FAU, FBLN2, FBLN5, FCGRT, FCHO2, FCN3, FDPS, FERMT2, FEZ2, FGD5, FGF2, FGFR1OP2, FGL2, FILIP1, FILIP1L, FIS1, FKBP1A, FKBP2, FKBP5, FKBP8, FKBP9, FLI1, FLNA, FLNB, FLOT1, FLT1, FMO2, FN1, FNBP4, FNDC3B, FNIP2, FOS, FOSB, FOSL2, FOXC1, FOXN3, FOXO1, FOXO3, FOXP1, FRMD4B, FRYL, FTH1, FTL, FURIN, FUS, FXR1, FXYD5, FYN, G3BP1, G3BP2, GABARAPL1, GABARAPL2, GADD45A, GADD45B, GADD45GIP1, GALNT15, GAPDH, GARRE1, GAS6, GASK1B, GATA2, GATAD1, GBP1, GBP4, GCC2, GDI2, GFOD1, GGNBP2, GHITM, GIMAP1, GIMAP4, GIMAP7, GIMAP8, GINM1, GJA1, GJA4, GJA5, GLG1, GLS, GLUL, GNAI2, GNAI3, GNAQ, GNAS, GNB1, GNB2, GNB4, GNG11, GNG5, GOLGA4, GOLGB1, GOLIM4, GPBP1, GPIHBP1, GPX4, GRB10, GRN, GSN, GSTO1, GSTP1, GTF2I, GUCY1A1, GUK1, GYPC, H1-10, H2AZ1, H2AZ2, H3-3A, H3-3B, H4C3, HADHA, HAPSTR1, HBEGF, HBP1, HDAC7, HDGF, HDGFL3, HDLBP, HEG1, HERC2, HERPUD1, HES1, HES4, HEXIM1, HEY1, HIF3A, HINT1, HIP1, HIPK2, HIPK3, HLA-A, HLA-B, HLA-C, HLA-DMA, HLA-DPA1, HLA-DPB1, HLA-DQB1, HLA-DRA, HLA-DRB1, HLA-DRB5, HLA-E, HLA-F, HMGB1, HMGB2, HMGN1, HMGN2, HMGN3, HNRNPA0, HNRNPA1, HNRNPA2B1, HNRNPA3, HNRNPAB, HNRNPC, HNRNPD, HNRNPDL, HNRNPF, HNRNPH1, HNRNPH3, HNRNPK, HNRNPM, HNRNPR, HNRNPU, HOOK3, HP1BP3, HPCAL1, HRCT1, HSBP1, HSD17B12, HSP90AA1, HSP90AB1, HSP90B1, HSPA1A, HSPA1B, HSPA5, HSPA8, HSPA9, HSPB1, HSPD1, HSPE1, HSPG2, HSPH1, HTRA1, HYAL2, ICAM1, ICAM2, ICAM4, ID1, ID2, ID3, IDI1, IER2, IER3, IER5, IER5L, IFI16, IFI27, IFI44L, IFI6, IFITM1, IFITM2, IFITM3, IFNAR1, IFNGR1, IFRD1, IGF1R, IGFBP3, IGFBP4, IGFBP7, IK, IL13RA1, IL32, IL33, IL4R, IL6, IL6ST, ILF2, ILF3, INSIG1, INSR, INTS6, IQCN, IQGAP1, IRAK3, IRF1, IRF2BP2, ISCU, ISG15, ITGA1, ITGA5, ITGA6, ITGAV, ITGB1, ITIH5, ITM2A, ITM2B, ITPKC, ITPRID2, ITPRIP, ITSN2, IVNS1ABP, JAG1, JAG2, JAK1, JAM2, JCAD, JMJD1C, JTB, JUN, JUNB, JUND, KAT6A, KBTBD2, KCNJ2, KCTD12, KDELR1, KDELR2, KDM6B, KDR, KHDRBS1, KIDINS220, KIF5B, KLF10, KLF2, KLF3, KLF4, KLF6, KLF7, KLF9, KMT2A, KMT2C, KMT2E, KPNA4, KPNB1, KRAS, KRT10, KRTCAP2, KTN1, LACTB, LAMB2, LAMP1, LAMP2, LAMTOR4, LAMTOR5, LAP3, LAPTM4A, LDB2, LDHA, LDLR, LEPR, LEPROT, LEPROTL1, LGALS1, LGALS3, LHFPL6, LIFR, LIMA1, LIMCH1, LIMS1, LIMS2, LMAN1, LMCD1, LMNA, LMO2, LPAR6, LPCAT2, LPGAT1, LPP, LRP10, LRRC32, LRRC8A, LRRFIP1, LTBP4, LTC4S, LUC7L3, LUZP1, LY6E, LYST, MACF1, MAFF, MAGED2, MALL, MAN1A1, MAP1LC3B, MAP3K11, MAP4, MAP4K4, MAPK3, MARCHF6, MARCHF7, MARCKS, MARCKSL1, MAST4, MAT2A, MBD2, MBNL1, MCAM, MCL1, MDM4, MECOM, MED13, MED13L, MEF2A, MEF2C, MESD, METAP2, METRNL, MGAT1, MGP, MGST2, MGST3, MIDN, MIER1, MIF, MKLN1, MKNK2, MMP2, MMRN1, MMRN2, MORF4L1, MORF4L2, MPHOSPH8, MPZL2, MRFAP1, MRPL33, MRTFB, MSI2, MSN, MSRB3, MSX1, MT-ATP6, MT-ATP8, MT-CO1, MT-CO2, MT-CO3, MT-CYB, MT-ND1, MT-ND2, MT-ND3, MT-ND4, MT-ND4L, MT-ND5, MT-ND6, MT1E, MT1M, MT1X, MT2A, MTCH1, MTDH, MTPN, MTRF1L, MTUS1, MX1, MXD4, MXRA7, MYADM, MYCBP2, MYCT1, MYH9, MYL12A, MYL12B, MYL6, MYLIP, MYO10, MZT2B, N4BP2L2, NAA10, NAA38, NACA, NAMPT, NAP1L1, NASP, NCK1, NCKAP1, NCOA3, NCOA7, NCOR1, NDFIP1, NDRG1, NDUFA1, NDUFA11, NDUFA12, NDUFA13, NDUFA3, NDUFB1, NDUFB10, NDUFB11, NDUFB2, NDUFB4, NDUFB8, NDUFC1, NDUFC2, NDUFS5, NDUFS6, NECTIN2, NEDD8, NEDD9, NES, NFAT5, NFE2L1, NFE2L2, NFIA, NFIB, NFIC, NFKBIA, NFKBIZ, NHERF2, NIPBL, NKTR, NME3, NNMT, NOL7, NONO, NOP10, NOP53, NOS3, NOTCH1, NOTCH4, NPC2, NPDC1, NPM1, NPTN, NR3C1, NR4A1, NR4A2, NRARP, NRIP1, NRP1, NSA2, NSD3, NSRP1, NSUN6, NUAK1, NUCB1, NUCB2, NUCKS1, NUCLEOLIN, NUDT4, NUFIP2, OAZ1, OAZ2, OCIAD1, OCIAD2, ODF2L, OGA, OGN, OMD, OPTN, OS9, OSBPL8, OSMR, OST4, P4HB, PA2G4, PABPC1, PAFAH1B1, PAIP2, PAK2, PALMD, PAPOLA, PAPSS1, PARK7, PARP14, PAXX, PCBP1, PCBP2, PCDH1, PCDH17, PCF11, PCM1, PCMTD1, PCNP, PCSK5, PDCD4, PDCD6IP, PDGFB, PDIA3, PDIA6, PDK4, PDLIM1, PDLIM5, PDZD2, PEA15, PEBP1, PECAM1, PELI1, PFDN1, PFDN2, PFDN5, PFN1, PGK1, PGRMC1, PGRMC2, PHACTR2, PHACTR4, PHC2, PHF3, PHIP, PI16, PICALM, PIK3C2A, PIK3C2B, PIK3R3, PIM3, PINK1, PITPNB, PJA2, PKIG, PKM, PKN2, PKP4, PLAAT3, PLAT, PLCG2, PLEC, PLK2, PLK3, PLLP, PLPP1, PLPP3, PLS3, PLSCR1, PLSCR4, PLVAP, PLXNA2, PLXND1, PMP22, PNISR, PNN, PNP, PNPLA2, PNRC1, PNRC2, PODXL, POLE4, POLG2, POLR2A, POLR2L, POMP, PON2, PPA1, PPDPF, PPFIBP1, PPIA, PPIB, PPIG, PPP1CB, PPP1R10, PPP1R12A, PPP1R14A, PPP1R15A, PPP1R15B, PPP2CB, PPP2R2A, PRDX1, PRDX2, PRDX5, PRDX6, PREX1, PREX2, PRKAR1A, PRKDC, PRMT1, PRMT2, PROCR, PRP4K, PRPF38B, PRPF40A, PRRC2C, PRSS23, PRXL2A, PSAP, PSIP1, PSMA1, PSMA7, PSMB1, PSMB3, PSMB4, PSMB6, PSMB8, PSMB9, PSMC6, PSMD8, PSME1, PSME2, PTBP1, PTGDS, PTGES3, PTGIS, PTGS2, PTK2, PTMA, PTMS, PTP4A2, PTPN12, PTPRB, PTPRG, PTPRM, PTTG1IP, PUM1, PURA, PXDC1, PXN, PYURF, QKI, RAB11A, RAB13, RAB14, RAB1A, RAB21, RAB27A, RAB2A, RAB5A, RAB5C, RAB7A, RABAC1, RAC1, RACK1, RAD21, RAD23A, RALB, RALBP1, RALGAPA1, RAMP2, RAMP3, RAN, RAP1A, RAP1B, RAPGEF1, RAPGEF2, RAPGEF5, RASGRF2, RASIP1, RB1CC1, RBBP6, RBM17, RBM22, RBM25, RBM3, RBM39, RBM5, RBM8A, RBMS2, RBMS3, RBMX, RBPJ, RBX1, RDX, REEP5, REL, REV3L, REXO2, RFC1, RGCC, RHEB, RHOA, RHOB, RHOC, RILPL2, RIPOR1, RLIM, RNASE1, RND1, RND3, RNF144B, RNF145, RNF19A, RNF213, RNH1, RO60, ROBO4, ROCK1, ROCK2, ROMO1, RPGR, RPL10, RPL10A, RPL11, RPL12, RPL13, RPL13A, RPL14, RPL15, RPL17, RPL18, RPL18A, RPL19, RPL21, RPL22, RPL23, RPL23A, RPL24, RPL26, RPL27, RPL27A, RPL28, RPL29, RPL3, RPL30, RPL31, RPL32, RPL34, RPL35, RPL35A, RPL36, RPL36A, RPL36AL, RPL37, RPL37A, RPL38, RPL39, RPL4, RPL41, RPL5, RPL6, RPL7, RPL7A, RPL8, RPL9, RPLP0, RPLP1, RPLP2, RPN2, RPS10, RPS11, RPS12, RPS13, RPS14, RPS15, RPS15A, RPS16, RPS17, RPS18, RPS19, RPS2, RPS20, RPS21, RPS23, RPS24, RPS25, RPS26, RPS27, RPS27A, RPS27L, RPS28, RPS29, RPS3, RPS3A, RPS4X, RPS5, RPS6, RPS6KA2, RPS7, RPS8, RPS9, RPSA, RRAS, RRBP1, RSF1, RSL24D1, RSRC2, RSRP1, RTF1, RTN4, RTRAF, RUNX1T1, RWDD1, RYBP, S100A10, S100A11, S100A13, S100A16, S100A6, S1PR1, SAP18, SAR1A, SARAF, SASH1, SAT1, SAV1, SBDS, SCAF11, SCARB2, SCML1, SCP2, SDCBP, SDF4, SEC11A, SEC14L1, SEC31A, SEC61B, SEC61G, SEC62, SELE, SELENOF, SELENOH, SELENOK, SELENOM, SELENOP, SELENOS, SELENOW, SELP, SEM1, SEMA3G, SEMA6B, SENP6, SEPTIN7, SERBP1, SERF2, SERINC1, SERINC3, SERP1, SERPINB1, SERPINB6, SERPINB9, SERPINE1, SERPINE2, SERPINH1, SERTAD1, SET, SETD5, SETX, SF1, SF3B1, SF3B2, SF3B6, SFPQ, SGK1, SH3BGRL, SH3BGRL2, SH3BGRL3, SH3BP5, SH3GLB1, SHANK3, SHE, SHOC2, SHROOM1, SHROOM4, SIVA1, SIX3, SKI, SKIL, SKP1, SLC12A2, SLC20A1, SLC25A3, SLC25A37, SLC25A5, SLC25A6, SLC2A1, SLC2A3, SLC38A2, SLC3A2, SLC44A1, SLC44A2, SLC6A6, SLCO2A1, SLCO4A1, SLFN11, SLFN5, SLK, SLTM, SMAD2, SMAD6, SMAD7, SMARCA2, SMARCA5, SMC6, SMCHD1, SMG1, SMIM14, SMURF2, SNRK, SNRNP70, SNRPB, SNRPD2, SNRPD3, SNRPG, SNU13, SNX3, SNX6, SOCS2, SOCS3, SOD1, SOD2, SON, SORBS2, SOS1, SOX17, SOX18, SOX7, SP100, SPAG9, SPARC, SPARCL1, SPCS1, SPCS2, SPCS3, SPEN, SPINT2, SPRY1, SPTAN1, SPTBN1, SQSTM1, SREK1, SRGN, SRI, SRP14, SRP72, SRP9, SRPX, SRRM1, SRRM2, SRSF10, SRSF11, SRSF2, SRSF3, SRSF4, SRSF5, SRSF7, SRSF9, SSB, SSBP1, SSR2, SSR4, ST13, ST6GALNAC3, ST8SIA6, STAG2, STAT3, STAU1, STC1, STING1, STMN1, STOM, STX12, SUB1, SUGT1, SULF2, SUMO2, SUN1, SWAP70, SYF2, SYNCRIP, SYNE1, SYNE2, SYNGR2, SYNJ2, SYNPO, SYPL1, TACC1, TAF1D, TAF7, TAGLN2, TAMALIN, TAOK1, TAP1, TAPBP, TAX1BP1, TBC1D15, TBCA, TCEA1, TCEAL4, TCEAL9, TCF25, TCF4, TCIM, TCP1, TEK, TERF2IP, TFPI, TGFB1, TGFBR2, TGM2, TGOLN2, THBD, THBS1, THOC2, THRAP3, THSD7A, TIE1, TIFA, TIMP1, TIMP2, TIMP3, TINAGL1, TJP1, TLE5, TLN1, TM4SF1, TM4SF18, TM9SF3, TMA7, TMBIM4, TMBIM6, TMCC3, TMCO1, TMED10, TMED9, TMEM100, TMEM109, TMEM123, TMEM14C, TMEM165, TMEM219, TMEM245, TMEM258, TMEM50A, TMEM50B, TMEM59, TMEM88, TMOD3, TMSB10, TMSB4X, TMT1A, TMTC1, TNFAIP2, TNFAIP3, TNFRSF10D, TNFRSF1A, TNFRSF1B, TNFSF10, TNRC6B, TNS1, TNS2, TOB1, TOMM20, TOMM7, TOP1, TPI1, TPM1, TPM2, TPM3, TPM4, TPR, TPST2, TPT1, TRA2A, TRA2B, TRAM1, TRIB1, TRIM56, TRIM69, TRIP11, TRIP12, TRIR, TRMT112, TSC22D1, TSC22D2, TSC22D3, TSPAN14, TSPAN7, TSPO, TTC3, TUBA1A, TUBA1B, TUBA1C, TUBB, TUBB4B, TXN, TXNIP, TYMP, U2SURP, UACA, UBA52, UBALD2, UBB, UBC, UBE2B, UBE2D2, UBE2D3, UBE2J1, UBE2S, UBL5, UBR5, UBXN1, UBXN4, UFM1, UGCG, UPF2, UPF3A, UPP1, UQCR11, UQCRB, UQCRH, UQCRQ, USP34, USP53, UTRN, VAMP2, VAMP5, VAPA, VCAM1, VCP, VDAC1, VDAC2, VEGFC, VGLL4, VIM, VMP1, VPS13C, VPS28, VSIR, VWF, WAC, WARS1, WASF2, WDR82, WDR83OS, WNK1, WSB1, WTAP, WWC2, WWTR1, XAF1, XBP1, XRCC5, XRCC6, XRN2, YBX1, YBX3, YES1, YME1L1, YPEL2, YPEL5, YTHDC1, YWHAB, YWHAE, YWHAG, YWHAH, YWHAQ, YWHAZ, YY1, ZBTB10, ZBTB16, ZBTB20, ZBTB38, ZBTB7A, ZC3H13, ZC3H15, ZC3HAV1, ZEB1, ZFAND2A, ZFAND5, ZFP36, ZFP36L1, ZFP36L2, ZNF148, ZNF207, ZNF503, ZNF638, ZNHIT1, ZRANB2

Column: si_table_6_ddac043.xlsx-artery-ensembl_id
Caption: (n = 10) and neovascular AMD (n = 2) donors across all cell populations (**Supplementary Material, Table S6**)  Click here for additional data file
Genes (1663): A2M, AAK1, ABCB1, ABCG2, ABHD17A, ABHD5, ABL2, ABLIM1, ACKR3, ACTB, ACTG1, ACTN4, ACTR2, ACTR3, ACVRL1, ADAM10, ADAM15, ADAMTS1, ADAMTS4, ADAMTS9, ADAR, ADCY4, ADD1, ADGRF5, ADGRG1, ADGRL4, ADIPOR2, ADIRF, ADM, AFDN, AFF1, AFF4, AHCYL1, AHNAK, AIDA, AIF1L, AKAP12, AKAP13, AKAP9, AKT3, ALCAM, ALDH2, ALPL, AMD1, ANAPC16, ANKRD11, ANKRD12, ANKRD17, ANKRD29, ANKRD37, ANO6, ANP32B, ANXA1, ANXA2, ANXA3, ANXA5, ANXA7, AP2B1, AP2M1, APBB2, APLP2, APOL3, APOLD1, APP, APPL1, AQP1, ARF1, ARF4, ARF6, ARFGAP3, ARGLU1, ARHGAP18, ARHGAP26, ARHGAP29, ARHGAP4, ARHGAP5, ARHGDIA, ARHGDIB, ARHGEF12, ARID1B, ARID4B, ARID5A, ARID5B, ARIH1, ARL15, ARL2, ARL4A, ARL5B, ARL6IP1, ARL6IP5, ARLN, ARMCX3, ARPC1B, ARPC2, ARPC3, ARPC5, ARPP19, ASAP1, ASAP2, ASH1L, ASXL1, ATF3, ATF4, ATN1, ATOX1, ATP13A3, ATP1A1, ATP1B3, ATP2A2, ATP2A3, ATP5F1A, ATP5F1B, ATP5F1C, ATP5F1D, ATP5F1E, ATP5IF1, ATP5MC2, ATP5MC3, ATP5ME, ATP5MG, ATP5MJ, ATP5MK, ATP5PD, ATP5PF, ATP5PO, ATP6AP2, ATP6V0E1, ATP6V1G1, ATRAID, ATRX, AZIN1, B2M, B4GALT1, BAG3, BAZ2B, BBLN, BBX, BCAM, BCAP29, BCAP31, BCL2L1, BCL3, BCLAF1, BDP1, BEX3, BEX5, BGN, BHLHE40, BIRC3, BLTP1, BMP6, BMPR2, BMX, BNIP2, BNIP3L, BOD1L1, BPTF, BRAF, BRD2, BRD4, BRI3, BRK1, BSG, BST2, BTF3, BTG1, BTG2, BTNL9, BZW1, C11orf58, C11orf96, C12orf57, C19orf53, C2CD4B, C5orf24, C6orf62, CALCOCO2, CALCRL, CALD1, CALM1, CALM2, CALR, CALU, CAMLG, CAMSAP2, CAMTA1, CANX, CAP1, CAPN2, CAPNS1, CAPZA2, CAPZB, CARD16, CARD8, CASKIN2, CASP4, CAST, CAV1, CAV2, CAVIN1, CAVIN2, CAVIN3, CBX3, CCAR1, CCDC3, CCDC47, CCDC50, CCDC68, CCDC71L, CCDC85B, CCDC88A, CCL2, CCN1, CCN2, CCND1, CCNI, CCNL1, CCNY, CCSER2, CCT6A, CD151, CD2AP, CD34, CD46, CD55, CD58, CD59, CD63, CD74, CD81, CD83, CD9, CD93, CD99, CDA, CDC37, CDC42, CDC42BPA, CDC42EP3, CDC50A, CDH5, CDK17, CDKN1A, CDKN1B, CDKN1C, CDV3, CEBPB, CEBPD, CEBPZ, CERT1, CFAP36, CFAP97, CFDP1, CFH, CFL1, CFLAR, CHCHD2, CHD1, CHD2, CHD4, CHD9, CHMP2A, CHMP3, CHMP5, CHSY1, CHURC1, CIRBP, CITED4, CLDN10, CLDN5, CLEC14A, CLEC2B, CLEC3B, CLIC1, CLIC3, CLIC4, CLK1, CLTA, CLTC, CLU, CMIP, CMPK1, CMTM6, CMTM8, CNBP, CNDP2, CNKSR3, CNN3, CNOT2, CNOT6L, CNOT8, COBLL1, COL18A1, COL4A1, COL8A1, COMMD6, COMT, COPS9, COX17, COX4I1, COX5B, COX6A1, COX6B1, COX6C, COX7A1, COX7A2, COX7A2L, COX7B, COX7C, COX8A, COXFA4, CP, CPD, CPEB4, CPNE8, CPT1A, CREBRF, CRIM1, CRIP2, CRK, CRYBG3, CSDE1, CSF3, CSNK1A1, CSNK1E, CSRNP1, CSRP1, CSRP2, CST3, CSTB, CTBP2, CTNNA1, CTNNAL1, CTNNB1, CTNND1, CTSB, CTSC, CTSD, CTSL, CTSZ, CTTN, CTTNBP2NL, CWF19L2, CX3CL1, CXCL1, CXCL12, CXCL2, CXCL3, CXCL8, CYB5A, CYB5R3, CYBA, CYCS, CYLD, CYP1B1, CYP26B1, CYSTM1, CYYR1, DAB2, DAD1, DAP, DAZAP2, DDAH2, DDIT3, DDIT4, DDX17, DDX18, DDX21, DDX24, DDX3X, DDX46, DDX5, DDX6, DEK, DEPP1, DHRS7, DHX36, DICER1, DIS3, DKK2, DLC1, DLL4, DNAJA1, DNAJB1, DNAJB14, DNAJB4, DNAJB6, DNAJB9, DNAJC1, DNAJC15, DNAJC3, DNAJC8, DNASE1L3, DNTTIP2, DOCK9, DPYSL2, DRAP1, DST, DSTN, DUSP1, DUSP5, DUSP6, DUT, DYNC1H1, DYNC1I2, DYNC1LI2, DYNLL1, DYNLRB1, ECE1, ECH1, ECSCR, EDF1, EDN1, EDNRB, EEA1, EEF1A1, EEF1B2, EEF1D, EEF2, EFCAB14, EFEMP1, EFNA1, EFNB2, EGFL7, EGR1, EHD4, EID1, EIF1, EIF1AX, EIF1B, EIF2AK2, EIF2S2, EIF3A, EIF3D, EIF3E, EIF3F, EIF3G, EIF3H, EIF3I, EIF3J, EIF3K, EIF3L, EIF4A2, EIF4A3, EIF4B, EIF4G2, EIF4H, EIF5, EIF5A, EIF5B, ELF1, ELF2, ELK3, ELN, ELOB, ELOC, ELOVL7, EMCN, EMP1, EMP2, EMP3, ENG, ENO1, ENTPD1, ENY2, EPAS1, EPB41L2, EPB41L4A, EPC1, EPHX1, ERBIN, ERF, ERG, ERH, ESAM, ETS1, ETS2, EVA1C, EWSR1, EXOC6, F8, FAM107A, FAM120A, FAM133B, FAU, FBLN2, FBLN5, FCGRT, FCHO2, FCN3, FDPS, FERMT2, FEZ2, FGD5, FGF2, FGFR1OP2, FGL2, FILIP1, FILIP1L, FIS1, FKBP1A, FKBP2, FKBP5, FKBP8, FKBP9, FLI1, FLNA, FLNB, FLOT1, FLT1, FMO2, FN1, FNBP4, FNDC3B, FNIP2, FOS, FOSB, FOSL2, FOXC1, FOXN3, FOXO1, FOXO3, FOXP1, FRMD4B, FRYL, FTH1, FTL, FURIN, FUS, FXR1, FXYD5, FYN, G3BP1, G3BP2, GABARAPL1, GABARAPL2, GADD45A, GADD45B, GADD45GIP1, GALNT15, GAPDH, GARRE1, GAS6, GASK1B, GATA2, GATAD1, GBP1, GBP4, GCC2, GDI2, GFOD1, GGNBP2, GHITM, GIMAP1, GIMAP4, GIMAP7, GIMAP8, GINM1, GJA1, GJA4, GJA5, GLG1, GLS, GLUL, GNAI2, GNAI3, GNAQ, GNAS, GNB1, GNB2, GNB4, GNG11, GNG5, GOLGA4, GOLGB1, GOLIM4, GPBP1, GPIHBP1, GPX4, GRB10, GRN, GSN, GSTO1, GSTP1, GTF2I, GUCY1A1, GUK1, GYPC, H1-10, H2AZ1, H2AZ2, H3-3A, H3-3B, H4C3, HADHA, HAPSTR1, HBEGF, HBP1, HDAC7, HDGF, HDGFL3, HDLBP, HEG1, HERC2, HERPUD1, HES1, HES4, HEXIM1, HEY1, HIF3A, HINT1, HIP1, HIPK2, HIPK3, HLA-A, HLA-B, HLA-C, HLA-DMA, HLA-DPA1, HLA-DPB1, HLA-DQB1, HLA-DRA, HLA-DRB1, HLA-DRB5, HLA-E, HLA-F, HMGB1, HMGB2, HMGN1, HMGN2, HMGN3, HNRNPA0, HNRNPA1, HNRNPA2B1, HNRNPA3, HNRNPAB, HNRNPC, HNRNPD, HNRNPDL, HNRNPF, HNRNPH1, HNRNPH3, HNRNPK, HNRNPM, HNRNPR, HNRNPU, HOOK3, HP1BP3, HPCAL1, HRCT1, HSBP1, HSD17B12, HSP90AA1, HSP90AB1, HSP90B1, HSPA1A, HSPA1B, HSPA5, HSPA8, HSPA9, HSPB1, HSPD1, HSPE1, HSPG2, HSPH1, HTRA1, HYAL2, ICAM1, ICAM2, ICAM4, ID1, ID2, ID3, IDI1, IER2, IER3, IER5, IER5L, IFI16, IFI27, IFI44L, IFI6, IFITM1, IFITM2, IFITM3, IFNAR1, IFNGR1, IFRD1, IGF1R, IGFBP3, IGFBP4, IGFBP7, IK, IL13RA1, IL32, IL33, IL4R, IL6, IL6ST, ILF2, ILF3, INSIG1, INSR, INTS6, IQCN, IQGAP1, IRAK3, IRF1, IRF2BP2, ISCU, ISG15, ITGA1, ITGA5, ITGA6, ITGAV, ITGB1, ITIH5, ITM2A, ITM2B, ITPKC, ITPRID2, ITPRIP, ITSN2, IVNS1ABP, JAG1, JAG2, JAK1, JAM2, JCAD, JMJD1C, JTB, JUN, JUNB, JUND, KAT6A, KBTBD2, KCNJ2, KCTD12, KDELR1, KDELR2, KDM6B, KDR, KHDRBS1, KIDINS220, KIF5B, KLF10, KLF2, KLF3, KLF4, KLF6, KLF7, KLF9, KMT2A, KMT2C, KMT2E, KPNA4, KPNB1, KRAS, KRT10, KRTCAP2, KTN1, LACTB, LAMB2, LAMP1, LAMP2, LAMTOR4, LAMTOR5, LAP3, LAPTM4A, LDB2, LDHA, LDLR, LEPR, LEPROT, LEPROTL1, LGALS1, LGALS3, LHFPL6, LIFR, LIMA1, LIMCH1, LIMS1, LIMS2, LMAN1, LMCD1, LMNA, LMO2, LPAR6, LPCAT2, LPGAT1, LPP, LRP10, LRRC32, LRRC8A, LRRFIP1, LTBP4, LTC4S, LUC7L3, LUZP1, LY6E, LYST, MACF1, MAFF, MAGED2, MALL, MAN1A1, MAP1LC3B, MAP3K11, MAP4, MAP4K4, MAPK3, MARCHF6, MARCHF7, MARCKS, MARCKSL1, MAST4, MAT2A, MBD2, MBNL1, MCAM, MCL1, MDM4, MECOM, MED13, MED13L, MEF2A, MEF2C, MESD, METAP2, METRNL, MGAT1, MGP, MGST2, MGST3, MIDN, MIER1, MIF, MKLN1, MKNK2, MMP2, MMRN1, MMRN2, MORF4L1, MORF4L2, MPHOSPH8, MPZL2, MRFAP1, MRPL33, MRTFB, MSI2, MSN, MSRB3, MSX1, MT1E, MT1M, MT1X, MT2A, MTCH1, MTDH, MTPN, MTRF1L, MTUS1, MX1, MXD4, MXRA7, MYADM, MYCBP2, MYCT1, MYH9, MYL12A, MYL12B, MYL6, MYLIP, MYO10, MZT2B, N4BP2L2, NAA10, NAA38, NACA, NAMPT, NAP1L1, NASP, NCK1, NCKAP1, NCOA3, NCOA7, NCOR1, NDFIP1, NDRG1, NDUFA1, NDUFA11, NDUFA12, NDUFA13, NDUFA3, NDUFB1, NDUFB10, NDUFB11, NDUFB2, NDUFB4, NDUFB8, NDUFC1, NDUFC2, NDUFS5, NDUFS6, NECTIN2, NEDD8, NEDD9, NES, NFAT5, NFE2L1, NFE2L2, NFIA, NFIB, NFIC, NFKBIA, NFKBIZ, NHERF2, NIPBL, NKTR, NME3, NNMT, NOL7, NONO, NOP10, NOP53, NOS3, NOTCH1, NOTCH4, NPC2, NPDC1, NPM1, NPTN, NR3C1, NR4A1, NR4A2, NRARP, NRIP1, NRP1, NSA2, NSD3, NSRP1, NSUN6, NUAK1, NUCB1, NUCB2, NUCKS1, NUCLEOLIN, NUDT4, NUFIP2, OAZ1, OAZ2, OCIAD1, OCIAD2, ODF2L, OGA, OGN, OMD, OPTN, OS9, OSBPL8, OSMR, OST4, P4HB, PA2G4, PABPC1, PAFAH1B1, PAIP2, PAK2, PALMD, PAPOLA, PAPSS1, PARK7, PARP14, PAXX, PCBP1, PCBP2, PCDH1, PCDH17, PCF11, PCM1, PCMTD1, PCNP, PCSK5, PDCD4, PDCD6IP, PDGFB, PDIA3, PDIA6, PDK4, PDLIM1, PDLIM5, PDZD2, PEA15, PEBP1, PECAM1, PELI1, PFDN1, PFDN2, PFDN5, PFN1, PGK1, PGRMC1, PGRMC2, PHACTR2, PHACTR4, PHC2, PHF3, PHIP, PI16, PICALM, PIK3C2A, PIK3C2B, PIK3R3, PIM3, PINK1, PITPNB, PJA2, PKIG, PKM, PKN2, PKP4, PLAAT3, PLAT, PLCG2, PLEC, PLK2, PLK3, PLLP, PLPP1, PLPP3, PLS3, PLSCR1, PLSCR4, PLVAP, PLXNA2, PLXND1, PMP22, PNISR, PNN, PNP, PNPLA2, PNRC1, PNRC2, PODXL, POLE4, POLG2, POLR2A, POLR2L, POMP, PON2, PPA1, PPDPF, PPFIBP1, PPIA, PPIB, PPIG, PPP1CB, PPP1R10, PPP1R12A, PPP1R14A, PPP1R15A, PPP1R15B, PPP2CB, PPP2R2A, PRDX1, PRDX2, PRDX5, PRDX6, PREX1, PREX2, PRKAR1A, PRKDC, PRMT1, PRMT2, PROCR, PRP4K, PRPF38B, PRPF40A, PRRC2C, PRSS23, PRXL2A, PSAP, PSIP1, PSMA1, PSMA7, PSMB1, PSMB3, PSMB4, PSMB6, PSMB8, PSMB9, PSMC6, PSMD8, PSME1, PSME2, PTBP1, PTGDS, PTGES3, PTGIS, PTGS2, PTK2, PTMA, PTMS, PTP4A2, PTPN12, PTPRB, PTPRG, PTPRM, PTTG1IP, PUM1, PURA, PXDC1, PXN, PYURF, QKI, RAB11A, RAB13, RAB14, RAB1A, RAB21, RAB27A, RAB2A, RAB5A, RAB5C, RAB7A, RABAC1, RAC1, RACK1, RAD21, RAD23A, RALB, RALBP1, RALGAPA1, RAMP2, RAMP3, RAN, RAP1A, RAP1B, RAPGEF1, RAPGEF2, RAPGEF5, RASGRF2, RASIP1, RB1CC1, RBBP6, RBM17, RBM22, RBM25, RBM3, RBM39, RBM5, RBM8A, RBMS2, RBMS3, RBMX, RBPJ, RBX1, RDX, REEP5, REL, REV3L, REXO2, RFC1, RGCC, RHEB, RHOA, RHOB, RHOC, RILPL2, RIPOR1, RLIM, RNASE1, RND1, RND3, RNF144B, RNF145, RNF19A, RNF213, RNH1, RO60, ROBO4, ROCK1, ROCK2, ROMO1, RPGR, RPL10, RPL10A, RPL11, RPL12, RPL13, RPL13A, RPL14, RPL15, RPL17, RPL18, RPL18A, RPL19, RPL21, RPL22, RPL23, RPL23A, RPL24, RPL26, RPL27, RPL27A, RPL28, RPL29, RPL3, RPL30, RPL31, RPL32, RPL34, RPL35, RPL35A, RPL36, RPL36A, RPL36AL, RPL37, RPL37A, RPL38, RPL39, RPL4, RPL41, RPL5, RPL6, RPL7, RPL7A, RPL8, RPL9, RPLP0, RPLP1, RPLP2, RPN2, RPS10, RPS11, RPS12, RPS13, RPS14, RPS15, RPS15A, RPS16, RPS17, RPS18, RPS19, RPS2, RPS20, RPS21, RPS23, RPS24, RPS25, RPS26, RPS27, RPS27A, RPS27L, RPS28, RPS29, RPS3, RPS3A, RPS4X, RPS5, RPS6, RPS6KA2, RPS7, RPS8, RPS9, RPSA, RRAS, RRBP1, RSF1, RSL24D1, RSRC2, RSRP1, RTF1, RTN4, RTRAF, RUNX1T1, RWDD1, RYBP, S100A10, S100A11, S100A13, S100A16, S100A6, S1PR1, SAP18, SAR1A, SARAF, SASH1, SAT1, SAV1, SBDS, SCAF11, SCARB2, SCML1, SCP2, SDCBP, SDF4, SEC11A, SEC14L1, SEC31A, SEC61B, SEC61G, SEC62, SELE, SELENOF, SELENOH, SELENOK, SELENOM, SELENOP, SELENOS, SELENOW, SELP, SEM1, SEMA3G, SEMA6B, SENP6, SEPTIN2, SEPTIN7, SERBP1, SERF2, SERINC1, SERINC3, SERP1, SERPINB1, SERPINB6, SERPINB9, SERPINE1, SERPINE2, SERPINH1, SERTAD1, SET, SETD5, SETX, SF1, SF3B1, SF3B2, SF3B6, SFPQ, SGK1, SH3BGRL, SH3BGRL2, SH3BGRL3, SH3BP5, SH3GLB1, SHANK3, SHE, SHOC2, SHROOM1, SHROOM4, SIVA1, SIX3, SKI, SKIL, SKP1, SLC12A2, SLC20A1, SLC25A3, SLC25A37, SLC25A5, SLC25A6, SLC2A1, SLC2A3, SLC38A2, SLC3A2, SLC44A1, SLC44A2, SLC6A6, SLCO2A1, SLCO4A1, SLFN11, SLFN5, SLK, SLTM, SMAD2, SMAD6, SMAD7, SMARCA2, SMARCA5, SMC6, SMCHD1, SMG1, SMIM14, SMURF2, SNRK, SNRNP70, SNRPB, SNRPD2, SNRPD3, SNRPG, SNU13, SNX3, SNX6, SOCS2, SOCS3, SOD1, SON, SORBS2, SOS1, SOX17, SOX18, SOX7, SP100, SPAG9, SPARC, SPARCL1, SPCS1, SPCS2, SPCS3, SPEN, SPINT2, SPRY1, SPTAN1, SPTBN1, SQSTM1, SREK1, SRGN, SRI, SRP14, SRP72, SRP9, SRPX, SRRM1, SRRM2, SRSF10, SRSF11, SRSF2, SRSF3, SRSF4, SRSF5, SRSF7, SRSF9, SSB, SSBP1, SSR2, SSR4, ST13, ST6GALNAC3, ST8SIA6, STAG2, STAT3, STAU1, STC1, STING1, STMN1, STOM, STX12, SUB1, SUGT1, SULF2, SUMO2, SUN1, SWAP70, SYF2, SYNCRIP, SYNE1, SYNE2, SYNGR2, SYNJ2, SYNPO, SYPL1, TACC1, TAF1D, TAF7, TAGLN2, TAMALIN, TAOK1, TAP1, TAPBP, TAX1BP1, TBC1D15, TBCA, TCEA1, TCEAL4, TCEAL9, TCF25, TCF4, TCIM, TCP1, TEK, TERF2IP, TFPI, TGFB1, TGFBR2, TGM2, TGOLN2, THBD, THBS1, THOC2, THRAP3, THSD7A, TIE1, TIFA, TIMP1, TIMP2, TIMP3, TINAGL1, TJP1, TLE5, TLN1, TM4SF1, TM4SF18, TM9SF3, TMA7, TMBIM4, TMBIM6, TMCC3, TMCO1, TMED10, TMED9, TMEM100, TMEM109, TMEM123, TMEM14C, TMEM165, TMEM219, TMEM245, TMEM258, TMEM50A, TMEM50B, TMEM59, TMEM88, TMOD3, TMSB10, TMSB4X, TMT1A, TMTC1, TNFAIP2, TNFAIP3, TNFRSF10D, TNFRSF1A, TNFRSF1B, TNFSF10, TNRC6B, TNS1, TNS2, TOB1, TOMM20, TOMM7, TOP1, TPI1, TPM1, TPM2, TPM3, TPM4, TPR, TPST2, TPT1, TRA2A, TRA2B, TRAM1, TRIB1, TRIM56, TRIM69, TRIP11, TRIP12, TRIR, TRMT112, TSC22D1, TSC22D2, TSC22D3, TSPAN14, TSPAN7, TSPO, TTC3, TUBA1A, TUBA1B, TUBA1C, TUBB, TUBB4B, TXN, TXNIP, TYMP, U2SURP, UACA, UBA52, UBALD2, UBB, UBC, UBE2B, UBE2D2, UBE2D3, UBE2J1, UBE2S, UBL5, UBR5, UBXN1, UBXN4, UFM1, UGCG, UPF2, UPF3A, UPP1, UQCR11, UQCRB, UQCRH, UQCRQ, USP34, USP53, UTRN, VAMP2, VAMP5, VAPA, VCAM1, VCP, VDAC1, VDAC2, VEGFC, VGLL4, VIM, VMP1, VPS13C, VPS28, VSIR, VWF, WAC, WARS1, WASF2, WDR82, WDR83OS, WNK1, WSB1, WTAP, WWC2, WWTR1, XAF1, XBP1, XRCC5, XRCC6, XRN2, YBX1, YBX3, YES1, YME1L1, YPEL2, YPEL5, YTHDC1, YWHAB, YWHAE, YWHAG, YWHAH, YWHAQ, YWHAZ, YY1, ZBTB10, ZBTB16, ZBTB20, ZBTB38, ZBTB7A, ZC3H13, ZC3H15, ZC3HAV1, ZEB1, ZFAND2A, ZFAND5, ZFP36, ZFP36L1, ZFP36L2, ZNF148, ZNF207, ZNF503, ZNF638, ZNHIT1, ZRANB2
